Source: Rummagene, which extracts columns of genes from supplementary tables. Genes are given as human symbols even where the study used another organism, and not in the table's order.

Genes (9): C12orf57, C4A, C6, C9, CD82, MIEN1, POLR3E, POLR3G, SUPT20H
Column: 13065_2019_Article_554.nxml--Atom
Caption: identification of organic compounds. The theoretical and experimental chemical shifts are presented in Table **5**  The calculated and experimental 1H and 13C NMR chemical shifts of thiazolidinone 6C4C6C9C10C12C13C16C20C22C26C30C31C33C35C37C39

Paper: PMC6661753
